Paper: PMC11019180
Gene lists read by software from the paper's tables and supplementary files (Rummagene). Names were converted to human gene symbols, whatever the organism studied; row order is not kept.

Column: main.nxml-Table_4-gene; mmc1.docx-0-Gene
Genes (6): RORA, ELANE, IL18RAP, CD28, CD247, IL1R1
